Paper: PMC11266398
Gene lists read by software from the paper's tables and supplementary files (Rummagene). Names were converted to human gene symbols, whatever the organism studied; row order is not kept.

Column: 41420_2024_2102_MOESM1_ESM.docx-0-Primer_set
Genes (25): C2, C3, C4A, C5, C6, C7, CCL17, CCL2, CCL22, CCL28, CCL5, CD274, CXCL1, CXCL12, CXCL2, CXCL5, CXCL8, GAPDH, GNLY, GZMB, IFNG, PRF1, SLC10A4, SLC10A7, YBX1

Column: 41420_2024_2102_MOESM1_ESM.docx-2-Unnamed_0
Genes (49): ACAP1, APOBEC3G, ARHGAP15, ARHGAP9, BTLA, CD2, CD226, CD247, CD3D, CD3E, CD3G, CD48, CD72, CLEC2D, CRTAM, CTLA4, CXCR6, CYTH4, GMFG, GPR18, GPR65, GZMK, ICOS, IL12RB1, IL18RAP, ITK, LCK, LPXN, LTA, MAP4K1, NCR3, PSTPIP1, PTPN7, PYHIN1, RASAL3, SAMD3, SASH3, SH2D1A, SIRPG, SIT1, SLAMF1, TBC1D10C, TFEC, THEMIS, TIGIT, TRAF3IP3, TRAT1, UBASH3A, ZAP70

Column: 41420_2024_2102_MOESM1_ESM.docx-2-Unnamed_3
Genes (48): ABCD2, BIN2, BTK, CCL4, CCL5, CCR5, CD53, CD6, CD8A, CORO1A, CXorf65, EVI2B, FASLG, FGD2, GBP5, GFI1, GIMAP4, GIMAP5, GIMAP7, GPR174, GZMA, HCST, IL10RA, IL16, IL21R, IRF8, ITGAL, KLRB1, LCP2, MCOLN2, NCF1, NKG7, NLRC3, P2RY10, PDCD1, PLEK, PTPRC, SAMSN1, SLA2, SLAMF6, SLFN12L, SNX20, TAGAP, TNFSF13B, TTC24, WAS, ZBP1, ZBTB32

Column: 41420_2024_2102_MOESM1_ESM.docx-3-Unnamed_0
Genes (53): ACAP1, ACHE, ATOH8, BATF2, BNC2, BST2, CCL5, CD274, CD300LB, CMPK2, DLL1, DLX2, EGR1, EGR2, FOSB, GAD1, GBP4, H4C5, H4C9, HERC5, IFI27, IFI44, IFI44L, IFI6, IFIH1, IFIT1, IFIT2, IFIT3, IFNL1, IFNL2, IFNL3, IL6, INSM2, ISG15, LOC107986982, MAN1C1, MX1, MX2, NDUFC2-KCTD14, OAS2, OASL, PARP10, PATL2, RSAD2, SPEF1, THEMIS2, TMEM140, TMEM88, TNFSF10, TNFSF12-TNFSF13, TRIM22, UBA7, XAF1
